Paper: PMC7752620
Gene lists read by software from the paper's tables and supplementary files (Rummagene). Names were converted to human gene symbols, whatever the organism studied; row order is not kept.

Column: CCR3-8-2976.nxml--Patients_code; CCR3-8-2976.nxml--Patients_Code
Caption: identified in two other patients. Of all causative mutations identified in this study, 73.3% (**2**)  Genetic variants identified in 30 Iranian patients with HAS1S2S3S4S5S6S7S8S9S10S11S12S13S14S15S16S17S18S19S20S21S22S23S24S25S26S27S28S29S30
Genes (18): FAU, PSMD1, RPS13, RPS15, RPS16, RPS17, RPS18, RPS19, RPS20, RPS21, RPS23, RPS24, RPS25, RPS26, RPS27, RPS28, RPS29, RPS5
